Paper: PMC12468582
Gene lists read by software from the paper's tables and supplementary files (Rummagene). Names were converted to human gene symbols, whatever the organism studied; row order is not kept.

Column: cancers-17-03013.nxml-Table_1-No_of_C_Atoms
Genes (5): C12orf57, C5, CNOT11, PLAC8, POLR3H
